Paper: PMC2697061
Gene lists read by software from the paper's tables and supplementary files (Rummagene). Names were converted to human gene symbols, whatever the organism studied; row order is not kept.

Column: v1.xml-Table_1-UPR_Effecter_molecule
Genes (7): DDIT3, PPP1R15A, EIF2AK3, XBP1, ERN1, ATF4, ATF6
